Paper: PMC9301877 (part 2 of 2)
Source: Rummagene, which extracts columns of genes from supplementary tables. Genes are given as human symbols even where the study used another organism, and not in the table's order.

Column: mmc26.xlsx-Sheet1-Gene_refGene
Genes (804): REPS2, AVP, FYN, LNPEP, MYF6, PROKR2, KIDINS220, GPR83, CCL20, NMUR1, FGF9, PSMD2, GRK3, GIPR, PLA2G4D, MAPK7, APH1A, CCL25, HTR1E, TAS2R13, DBNL, MAP2, GHRH, BCR, RYR1, ADRA1A, FRS2, AAK1, EDNRA, CALML6, ACKR3, BAG4, NRXN2, IRF3, BCAR1, TACR3, NCK2, CCR10, TRHR, NGFR, IGF2, ADCYAP1R1, NFATC1, TAS2R40, FURIN, GLP2R, PTH2R, PTGER4, LTB4R2, CD44, DOCK1, TAAR1, CHRM2, RHOA, F2RL2, TLR4, ITGAV, F2, PIK3R2, CACNA1F, FSHB, CUX1, CACNA2D4, LHCGR, TBC1D4, TAS2R10, TSHR, NOXO1, BCL2L11, PIK3R1, ADCY8, STAT6, NLGN3, RAB5A, GCG, CACNG6, FLT1, STAT1, ARPC1A, OXTR, HDAC7, EGFR, TLR2, GABBR2, CRH, GRB7, KCNJ9, VEGFA, OXGR1, TNFAIP6, HCAR2, AP2B1, PLA2G4A, TAS2R8, MMP9, EPN2, IGFBP3, PTPN1, GNAS, SRC, CAMKK2, BTRC, GRM2, CACNB1, NTSR2, AGTR1, ACKR1, CYSLTR2, CFLAR, GPR84, CACNG2, PPP1R12B, GALR2, XCL1, CXCL13, CACNB3, CHRM5, HRAS, TBK1, CACNA2D3, TAS2R42, RASA1, TAS2R60, TRPV2, KIAA0319, CLTB, PICALM, FSHR, S1PR5, PLCD1, PPY, SFN, FPR2, HTR2B, MMP14, GRM6, ARHGDIA, KLF4, GRM7, OPRK1, DLGAP1, HTR6, ADCY9, IRS1, MAPK3, CEP43, CRTC3, TAS2R46, PPP1R12C, PENK, MAP3K8, GNAT3, TAS2R31, POMC, DLK1, SUCNR1, STAT3, CAMK2B, SSTR4, TIRAP, HEBP1, GALR1, CALCRL, SHANK3, CNTRL, ACTN4, DNAJC6, PRKAG2, APOB, EPS15, ADCY2, CHRM3, ELMO2, PIK3C2A, BCAN, NCSTN, HOMER2, IFNB1, PRKAB2, OPRM1, CALML4, CACNA1D, GHRHR, LAMC2, S1PR1, IGFALS, SAA1, NTSR1, TNF, HIF1A, MYD88, NPY, CNR2, DAB2, CACNG8, CLTCL1, MYOD1, BDKRB1, RIPK1, GPR15, IRAK4, PRKACG, FGFR2, ATF7, OPN4, EP300, TGOLN2, GPBAR1, MYLK, MAP2K1, P2RY2, NRXN1, GPR17, MAP3K7, CACNG4, CALCB, PF4, P2RY1, RXFP1, MYLK2, SSTR1, ARPC5, PPP1CC, SLC18A3, CD4, PPP1CA, HTR1F, RLN3, LPAR1, ANK3, ADORA3, HTR7, FOS, GRM4, FCHO1, CACNB2, SQSTM1, HSP90AA1, PDGFB, PSPN, SHC2, RET, VAMP4, GRK2, CACNB4, GFRA1, TRPV1, PLCB3, KISS1R, TNFRSF1B, MMP7, MYLK3, CAMK2D, GHSR, HLA-B, TNIP2, SYT9, HIP1, TLR6, VAV3, PROK1, KCNJ6, PROK2, JUNB, KCNJ5, CACNG5, NFKB1, AGTR2, RIPK2, RAMP3, YWHAB, ADRB2, KDR, CAMK1D, TRAF2, AQP3, SHC1, TRPM2, TLR3, GAL, MAP2K2, RAMP1, HRH3, DRD5, OXER1, DLG2, HTR1B, DNAL4, BCL2A1, DLGAP3, ADRA2B, IGF1, PLA2G4C, SSTR3, TNFAIP3, GNA14, P2RY12, NPFF, CXCR5, GNAT1, FNBP1, CCL23, PLA2G4F, VCAM1, TAS2R3, GUCY1A2, TAS2R39, CACNA2D2, TAS2R5, ARRB2, KCNJ14, NFKBIB, RAC1, FGF20, NFKBIE, CXCL12, HTR1A, GPR25, GPER1, ADCY3, TAS2R9, MTNR1A, ETS2, QRFPR, TAS2R19, CFTR, UBE2D1, NMBR, CCKBR, TICAM1, NGF, GPR65, FGF17, CCR3, NTS, RAF1, TAS2R7, IKBKB, IRAK2, GNAI2, IL6ST, PTGS1, FGF22, FBXW11, RAMP2, FGFR4, SH2D2A, GFRA4, KCNJ4, UTS2R, FGG, LDLRAP1, C3AR1, MAPK1, KCNJ2, MAP2K5, ACAN, TBXA2R, VAV1, RAPGEF1, ITGB3, TRAF1, FGFRL1, APP, CCND1, TAS2R16, PRKACA, FGFR1, HTR2A, HRH4, TACR1, PTGER3, UTS2B, ATF4, ADCY6, HTR5A, TAB3, SPAG9, ARPC2, S1PR3, CD3G, SELE, FFAR3, PYY, NFKBIA, ADCYAP1, VIPR2, PLCB1, CD36, FADD, DLG4, TAB2, OCRL, TRAF6, CCR5, ADCY7, GALR3, TAS2R50, NPR1, TAX1BP1, GRM5, GNG2, BDNF, PRKAB1, SOS1, HCRTR2, SMAD4, S100A1, TAS2R30, PLA2G4E, P2RY11, NPR2, YWHAZ, PNOC, TRH, LY96, RELA, PLCB4, VAV2, MC4R, TP53, TRADD, HLA-C, IAPP, CASR, SH3GL2, TCF3, FPR1, CACNA1C, BIN1, P2RY13, SHB, PRKCB, CACNA2D1, TSHB, REPS1, PTH1R, MYL6, MYL6B, TAS2R43, PRKAG1, SSTR5, SIM1, LPAR3, NFKBIZ, NMUR2, SP1, TRIM24, LIF, COPB2, SCARB2, H3C13, P2RY14, JUND, GPR18, RXFP3, PRDM4, RPS27A, PDGFA, CALCR, QRFP, SMAD3, UCN, MLNR, CACNG1, TIMP2, LPAR6, S100A9, CCR6, PRKCI, ROCK1, ADRB3, AATF, RPS6KA5, DDIT3, P2RY6, HIP1R, S1PR4, HSPA8, NPBWR1, PTGES, SMPD2, TAS2R41, CRKL, GPRC6A, GPR150, PTGIR, NRXN3, KRAS, BDKRB2, IKBKE, EPN1, RIPK3, CACNG3, RXFP4, FCHO2, NPFFR2, WNT5A, EDN3, CBL, RNF31, GRM8, SCTR, TRIP10, KLB, PPP1R12A, GPR4, CCKAR, GPR68, GNAO1, CYLD, PACSIN2, ERLIN2, DRD3, AVPR1A, CALCA, PIK3CB, CRHR2, AP2A1, CAMK2G, VAMP3, GLP1R, ARRB1, TFRC, BIRC3, MMP1, HDAC1, CALML3, F2RL3, PCSK6, FGF5, NRP1, ATF2, HOMER1, PTGDR, PIK3CG, AMPH, CEBPB, GHRL, CHRM4, MAFB, PDGFRA, PDYN, GIP, CHRM1, GNAT2, VIPR1, PRKCA, ZMYM2, CAMK1, RASA3, GPR176, SSTR2, IRAK1, LPAR2, ADORA2B, CALML5, TAS2R14, SHC3, AP2M1, SYT2, CRHR1, NSMAF, VAMP8, LDLR, NCK1, ADAM17, DNM2, NECAP1, CCL28, FFAR2, ITSN1, JAK1, TRAF3, EEF2K, HRH2, MYL9, TAS2R1, CCR7, GRM1, M6PR, APH1B, RYR2, SNX9, PROKR1, IGF2R, PTGFR, TF, TLR1, GAK, CAMK1G, FRS3, ITPR2, FGFR3, TAC3, ADRA1D, BCL3, ITPR1, GPR27, MAPK12, PTAFR, CAMK4, TAS2R20, TNKS2, MMP2, H4C16, CD38, CRK, HTR4, ADCY5, PPP3CC, SARM1, UBC, ANXA1, TAS2R4, AP2A2, NLGN2, NPS, OPRD1, STON2, HCRTR1, MC5R, UBE2D3, YWHAH, MADD, CGA, FZD4, CLTA, PLCG1, KPNA3, RYR3, AVPR1B, KL, FGA, ADRA2C, MEF2C, CACNG7, FGF6, AGFG1, LIFR, PRKAA2, FGF3, KCNJ3, MEF2A, GNAI3, BRAF, SYNJ1, FFAR1, MYOG, IRF7, GFRA2, CREBBP, ROCK2, CXCL10, PTGER1, HCAR1, CACNA1S, GRM3, RBCK1, LTB4R, C3, AGT, CAMK2A, CCR1, JAK2, TICAM2, HTR1D, NHERF1, CASP2, CXCR1, CASP3, ADCY4, MC2R, CXCR2, S1PR2, GPR45, F2RL1, NPSR1, TAB1, EEF2, MAGED1, FGF2, ARPC3, EDN2, ITGB3BP, NOTCH1, PTK2B, NLGN1, PLCB2, CCR2, STAT5A, GCGR, ITPR3, CDKN1A, SMPD3, HOMER3, SGIP1, HDAC5, F2R, DVL2, ARNT, ACTR3, CLIP3, DRD2, PRKCG, ADCY1, OPRL1, ELMO1, MKNK2, RLN2, SYNJ2, NOS3, CHUK, MAPK14, PAK2, AXL, JUN, AQP2, INSL5, GPR20, LRP2, BST1, SYT1, CCL5, CTTN, FGF18, XCR1, MCHR2, EGF, PTK2, RCAN1, GNAZ, MCHR1, NTRK1, DRD4, MYLK4, LAMB3, STAT5B, PSEN2, TACR2, FNBP1L, RACK1, KNG1, SLC2A8, TANK, NPY2R, ADORA1, PPP3R2, PTH2, GNRH2, LAMA3, FGFR1OP2, FGB, PTGER2, ADRA2A, GDF9, CXCL16, C5, NFKB2, PRKAA1, NFATC3, GAPVD1, BID, PSRC1, INSL3, CCR9, NPFFR1, HRH1, PTGS2, PXN, DLGAP2, CD14, EDN1, NFATC2, WASL, GAB1, GNRHR, CXCL2, FLRT2, ADORA2A, HCAR3, MC1R, PRKAG3, PTPN11, ADM2, GPR32, CLTC, PDGFRB, PCSK5, MC3R, REL, SHARPIN, RXFP2, NFATC4, GNA11, DCN, BIRC2, CNTNAP2, DLGAP4, FLRT1, PIK3CA, HDAC4, GNA15, ADRA1B

Column: mmc19.xlsx-High_PC-OTRGs-Gene; mmc15.xlsx-High_PC-OTRGs_annotation-Gene_Symbol
Genes (30): FGF16, TAB3, MAPK12, MAPK3, SHANK3, APLN, PRKAB2, NLGN3, MAGED1, IKBKG, IRAK1, ADM2, BTK, ELK1, P2RY4, AVPR2, DLG3, CACNA1F, AGTR2, MAPK11, CYSLTR1, HTR2C, CXCR3, BEX3, P2RY10, OCRL, NLGN4X, LPAR4, REPS2, GRPR

Column: mmc19.xlsx-Low_PC-OTRGs-Gene; mmc15.xlsx-Low_PC-OTRGs_annotation-Gene_Symbol
Genes (142): JAK2, GNAO1, RLN2, ITPR1, MC5R, CAMK1D, CBL, NCK2, CCL5, CUX1, PTPN11, BTRC, LAMA3, RYR2, NPBWR1, FGF2, ITSN1, NRP1, NFKBIZ, GNAI1, HCRTR1, SHB, GPR83, HDAC1, NRXN3, ADCY9, MAPK7, TCF3, FGFR4, DEFB103B, CRHR1, CHRM2, ATF4, CASR, EP300, VCAM1, CUL1, GRM7, MAP3K14, CLIP3, HRH2, KDR, STAT5A, TLR3, DLGAP1, ITPR2, GABBR1, GAB1, MAP2K2, FGFR1, CACNA2D1, ADCY3, TRAF2, FGFR1OP2, RAP1A, BRAF, GNAS, S1PR1, F2, CACNA1C, APLNR, ARRB1, CLTB, SMAD4, IKBKB, HSP90AA1, SCARB2, FNBP1L, GABBR2, VAV2, NLGN2, SYNJ1, APH1A, DLGAP2, ITGAV, KCNJ6, NFATC1, GRK2, MAP2K1, BIRC3, PRKCB, ADCYAP1, RAF1, YWHAG, LAMB3, DLG4, CACNB2, SYT1, CHRM1, AP2S1, KLB, FLRT1, EGF, MAP2K5, RYR1, PIK3CA, CLTCL1, TFRC, ACTG1, CACNA1D, CACNA2D3, SLC18A3, GRM5, NRXN1, ADCY2, SARM1, NPY4R, VAV3, GNRHR, PTHLH, FZD4, RGS2, CACNA1S, CREBBP, NFKB2, RIPK1, ANK3, HTR5A, NOXO1, PSMD2, NLGN1, IAPP, ITPR3, AVPR1A, EPN2, KIDINS220, VIPR2, GPR27, KL, CAMK2A, VAMP7, MC2R, PROK2, PAK2, FLRT2, DNM2, LRP2, ADCY5, AXL, KRAS, GRM6, FBXW11

Column: mmc24.xlsx-Sheet1-Gene_refGene
Genes (352): NLGN1, CLTA, NLGN4X, CXCR5, DDIT3, TRIM24, NFKB1, TBK1, DRD1, CD36, PTGES, CFLAR, MMP1, PSEN2, ANK3, TAX1BP1, GNRHR, FPR3, MAP2K5, P2RY10, CCR3, PTGER1, NTSR2, IRS1, GPRC6A, KCNJ6, CFTR, MKNK2, BCL2L11, CAMK2A, SMAD4, GCGR, ATF4, PRKCG, BCAR1, TLR1, CXCR2, RIPK1, CAMKK2, CNTRL, PLCB4, GUCY1A2, KDR, F2RL3, DBNL, LAMC2, HCAR2, ACTB, ATF2, PSMD2, FGA, SYNJ1, SHC3, NPFFR2, CACNB2, MCHR1, RXFP3, DAB2, CACNA1D, PTH1R, FGF2, KL, YWHAB, CRHR2, GAK, GRM4, NFATC1, RYR2, HIP1R, NRXN1, ACTN4, TLR4, CHRM3, ELK1, RNF31, GPR55, GLP1R, TAS2R9, IKBKE, DNAJC6, AP2B1, P2RY1, CACNA1C, EGFR, FBXW11, STAT5A, REL, FNBP1L, PPP1CA, ELMO2, ADRA2B, PTK2B, GRK3, PRKCA, HAS2, DLG4, NHERF1, STAT1, NTSR1, C3, GABBR2, EEF2, EGF, VAV3, MAP2, JUND, FGF4, PSPN, GDF9, CCR9, MAP2K1, SLC18A3, RAP1A, SGIP1, NLGN2, F2, ADRA2C, HRH1, MAP2K2, BCR, FFAR2, PTK2, S100A1, APLNR, MAPK3, PIK3CA, SFN, CACNA2D3, GABBR1, NRP1, MC5R, GRM8, IRS2, IGFBP3, BTRC, CACNA1S, C5, TAS2R31, MMP2, PLCD1, KLB, DRD4, SHC2, ACTG1, PTGS1, NOS3, RAPGEF1, CNTNAP2, FLRT1, BIRC3, CACNA2D1, MYD88, TICAM1, HCRTR1, TBC1D4, CDC42, P2RY14, NOXO1, HDAC7, CREBBP, HSP90AA1, ARRB2, ITGAV, ITGB3, LAMB3, MYL6, GNA11, RIT2, LRP2, ADRB3, AP2S1, HCAR1, DLG3, CHRM1, EDNRB, HRH2, FSHB, PRDM4, CHRM4, DLGAP3, TRPV1, FLRT3, CASP8, CRKL, CRTC3, CXCR6, PPP3CB, PTPN11, FLRT2, CAMK4, DRD3, LTB4R2, SCARB2, UTS2R, OPRL1, TRPM2, PRKCB, TCF3, ITSN1, ITPR1, PCSK5, NCK2, MAPK8, CASP2, TANK, KIDINS220, ARRB1, NPBWR2, PIK3R5, GRB2, CACNB3, RGS2, PROKR2, GRK2, MEF2C, P2RY13, CCL5, APH1A, TAS2R3, SYNJ2, RXFP4, MADD, PIK3R2, ARNT, CHRM2, EP300, ADCY2, CLTC, VAV2, APOB, DOCK1, GRM5, DLGAP2, BRAF, ADRB1, TNFRSF1A, PTGER3, RYR1, ACKR1, SYT1, HLA-F, ACAN, ADCY5, YWHAG, FLT1, SPAG9, TF, PPP1R12B, SHB, DVL2, PENK, CLIP3, KCNJ3, KIAA0319, AVPR1A, GNAS, SHANK3, ETS2, ADCY9, NFKBIZ, ITPR3, AP2M1, OPRK1, NLGN3, RAF1, NPBWR1, ADCY8, PIK3C2A, LDLR, NPS, CCR7, CACNA2D2, SARM1, VAMP2, IRAK2, ROCK1, ADCY6, CACNA2D4, DLG2, CAMK1, FGFR4, GNA14, WNT5A, FGFR3, CAMK1D, GNAI1, PTGER2, PIK3CG, NCSTN, FGFR1, GALR1, NOTCH1, GRM7, H3C13, UBB, DNM2, GAB1, RYR3, JAK1, RAMP3, TAS2R10, TRAF2, MYLK3, HLA-E, ANXA1, IKBKB, MLNR, AGT, CTTN, GAPVD1, SMPD3, HTR2B, CBL, CCKBR, MTNR1B, PPBP, TAAR1, CD44, BIRC2, AMPH, GRM6, PRKAA1, NRXN3, NRXN2, TLR3, ADCY3, PDGFRB, EPN2, CAMK2B, GNAO1, PRKACG, CYLD, RLN2, IGF2R, KCNJ2, NFKB2, HTR1D, NSMAF, FGFR2, AXL, GPR83, HDAC1, CUX1, NMBR, SYT2, AP2A2, GIPR, CUL1, PRKAG2, LAMA3, PLA2G4F, CASR

Column: mmc28.xlsx-Sheet1-Ensembl_Gene_ID
Genes (390): ARNT, AVPR2, XCL1, EPN2, HCRTR1, PRKAB2, CHRM5, CACNA1F, FGA, MLNR, CACNA1C, HRAS, NFATC3, ATF7, GNAS, TRPM2, NLGN2, KNG1, CASP3, C3, FGF5, RLN2, DVL2, MCHR2, NLGN4Y, MTNR1A, CD38, KL, DLG3, TRAF6, CXCR3, CAMK4, CAMK1D, ADORA2A, HRH4, MAPK7, KCNJ3, HLA-C, HDAC4, MYLK2, PTPN11, SCT, KRAS, TRAF2, FNBP1L, GAB1, CD36, P2RY4, NPR1, FGFR3, NMUR2, CACNA1S, CAMK2D, OCRL, PLCB1, ITSN1, ADRA1A, NOS3, HTR2C, HCAR3, PXN, STAT3, MYLK, TSHB, CAMK2G, SIM1, CACNA2D3, ERLIN2, TRAF3, IKBKB, PTGER3, MMP2, RAP1A, CDC42, PRKCB, OPRL1, NFKBIZ, CNTNAP2, ITPR1, CACNA2D4, HSP90AA1, RAF1, TNFRSF1B, CRH, REPS2, FPR2, TAB1, MC5R, CUX1, NGF, TRPV1, GABBR2, QRFPR, AAK1, ADCY8, IGFALS, BTK, ADRA2C, GRM4, DLGAP3, NRXN3, SHC2, RAMP2, CALML6, RAPGEF1, ROCK2, CGA, SYNJ2, HCAR1, GNRHR, ADORA3, SSTR5, LDLR, YWHAG, FGG, GRM7, APLNR, TAS2R39, IL6ST, PIK3CB, F2RL1, TLR3, IGF2R, LPAR4, PROK1, STAT5A, FGF22, BTRC, HTR5A, PTH2R, NMB, CACNB4, PPP1R12A, JMJD7-PLA2G4B, HDAC1, RYR1, ADCY9, ADRB3, DLGAP2, VAV3, CCR8, PAK2, DLG4, ARHGDIA, FGFR4, KIAA0319, INSL5, NOTCH1, P2RY14, DEFB103B, VAMP7, NLGN1, ADRA2B, PICALM, BCR, EPS15, TNIP2, CXCL12, BCL2L11, CAMKK2, PPP3CB, SGIP1, RIPK2, MAP3K14, DLG2, CALML4, KISS1R, PSPN, PLA2G4E, NLGN4X, PPP1R12B, SHANK3, TACR2, MAPK1, HDAC5, CHRM3, MYL9, GALR1, GNB1, MC2R, KCNJ5, CRTC3, HRH1, SPAG9, ARPC5, EDN3, ACTB, LAMA3, PCSK6, GPR27, GNA11, FGFR1, TAS2R40, NLGN3, BCAR1, ELMO1, RAMP1, NPSR1, RYR3, ITPR2, CACNA2D1, PIK3CA, CFLAR, PLA2G4F, PSRC1, ARRB1, HCAR2, NPY4R, PTK2, BEX3, CFTR, CHRM4, CCL5, KPNA3, UBC, RCAN1, BAG4, S1PR1, CLTCL1, RASA3, F2, NCK2, HOMER1, HCRTR2, AP2A2, HCRT, CACNG2, TAB3, DNAJC6, EEF2K, BST1, FGFRL1, ELK1, GFRA3, PDGFA, HIP1R, ACTN4, GPR45, GNAQ, CCL25, PTGES, NTSR2, BCL2, PTH, AGT, RHOA, GRM8, TACR1, FYN, GNAT3, GNAO1, PPP3R1, GRM6, KCNJ6, CREBBP, GNAT2, TANK, CXCL13, PPP3CA, ADM2, BDKRB1, EP300, NPBWR2, SYT9, VAV1, DNM2, NFATC1, NRXN1, FGF1, FPR1, RLN3, RIT1, IKBKG, MAPK12, PRKAB1, GUCY1A2, FGFR1OP2, PRKAG2, IRAK1, OPRM1, MAPK3, GPR132, CXCL16, MEF2A, JAK2, GRM1, FNBP1, CCR6, CLTB, ACTR2, DLGAP1, CD44, IRF7, TBXA2R, NPY, STAT5B, ARRB2, GRB2, GNAZ, FZD4, P2RY10, PPP3R2, RYR2, MYOD1, CYSLTR1, PTHLH, AGTR2, F2R, PMCH, TAB2, GRPR, PLA2G4B, ADORA2B, HTR4, MAPK8, SLC18A3, CNR1, IAPP, NRAS, SH3GL2, ZMYM2, MC4R, UBB, CNTRL, PRKCA, BDKRB2, OXGR1, APP, TAS2R16, MAPK11, GNAI3, GALR2, TFRC, AQP3, GPR15, CRKL, ANK3, GRM5, PRKAA1, XCL2, MYLK4, NMBR, DOCK1, PDGFRA, CRHR1, HIP1, ROCK1, ANXA1, NPFFR1, GRM2, MAGED1, MAP2K1, PRKAG3, APLN, HRH3, ETS2, GPR25, ADCYAP1, ADCY2, NTSR1, SNX9, NFATC2, NMS, FPR3, YWHAE, VCAM1, GAK, VIP, CALCRL, VIPR2, DRD4, FGF16, PROKR2, ITGAV, RIPK1, CRK, IRAK2, DLGAP4, PSMD2, SYNJ1, TRPV2, INSL3, GPR150, KLB, LNPEP, CCR10, HTR1E, PROK2, MC1R, UBE2D1

Column: mmc28.xlsx-Sheet1-Gene
Genes (391): GPR45, ARRB2, MAP2K1, CCR8, NRAS, MAPK3, NFATC2, KL, PPP3CA, OCRL, BDKRB2, TNFRSF1B, NMUR2, CD44, INSL3, BCR, GNAZ, SNX9, MLNR, BCL2L11, BEX3, PDGFRA, FGG, ELK1, KCNJ6, VAV3, PTHLH, TAS2R40, HLA-C, PTPN11, NOS3, CXCR3, NFKBIZ, CCL25, TNIP2, PSPN, KLB, PTH, ADM2, RLN2, STAT3, GNAQ, P2RY14, MYLK2, NFATC1, EEF2K, JMJD7-PLA2G4B, BDKRB1, DLGAP3, CD36, PRKAG3, PROKR2, HTR4, MYL9, ARRB1, RYR3, GPR25, CHRM5, FGFR4, ETS2, TFRC, VAV1, MAGED1, DEFB103B, GPR132, CACNA2D1, SYNJ2, FGFR3, AGTR2, CLTB, NMS, MC4R, NFATC3, ADCYAP1, SPAG9, NCK2, TBXA2R, IAPP, RHOA, PROK1, UBB, DRD4, CACNB4, CALCRL, HRAS, IGFALS, IRAK1, PAK2, GUCY1A2, ANK3, UBC, AGT, PTH2R, FGFRL1, CACNA1S, MAPK12, GPR15, CGA, OPRL1, SHC2, PPP1R12A, PRKAG2, BAG4, TANK, NPBWR2, PLA2G4E, NMB, PPP3R1, HCAR1, CACNA1F, BST1, PCSK6, CAMK2D, FGF5, ITSN1, NLGN4X, MYLK4, HDAC5, APLN, CCR6, ERLIN2, AAK1, RAP1A, NMBR, CHRM4, TAB1, ELMO1, CXCL12, MEF2A, DLGAP4, GRM6, PICALM, CHRM3, PRKAB2, VAMP7, TSHB, ADRA1A, ACTR2, CAMK4, GALR1, FGFR1, CXCL13, MC2R, P2RY4, PRKAB1, CALML6, PPP3CB, TRAF3, OXGR1, CACNA2D4, RIT1, ADCY9, RIPK1, FGF22, FNBP1L, TLR3, HIP1, ADRB3, NPSR1, CNTNAP2, PMCH, XCL2, CACNG2, ADORA2B, ARHGDIA, HOMER1, NGF, MTNR1A, HRH4, JAK2, NLGN1, CFTR, GRM8, GRM7, ITGAV, INSL5, MCHR2, CCR10, GABBR2, FPR3, GNAI3, TAB3, RAMP1, IKBKB, CCL5, FPR1, APP, ADORA2A, TRAF2, CNR1, CDC42, HIP1R, KRAS, TAS2R39, GNAT3, NLGN3, GRB2, FPR2, FZD4, KIAA0319, OPRM1, F2, BCAR1, TRPV1, CACNA2D3, IL6ST, ROCK1, QRFPR, SYNJ1, S1PR1, RLN3, KPNA3, CRH, MAPK1, NPY, IRAK2, ADCY2, YWHAE, LAMA3, ATF7, NOTCH1, CFLAR, PRKCB, HTR2C, GNAT2, CAMK2G, ITPR2, ADRA2C, FGF1, CRKL, BTK, BCL2, MAPK8, RASA3, EDN3, DLGAP2, NRXN3, APLNR, TRPV2, GRM5, TRAF6, PIK3CA, VCAM1, PTK2, RAPGEF1, SIM1, LNPEP, FGFR1OP2, STAT5A, CAMKK2, RCAN1, AQP3, CAMK1D, KCNJ5, AP2A2, NRXN1, HDAC1, GFRA3, CRTC3, GAB1, DLG4, EP300, DNAJC6, NPY4R, NPBWR1, DOCK1, SCT, SGIP1, TACR2, IRF7, ACTB, SYT9, ARNT, MC5R, GRM4, DVL2, EPS15, VIPR2, PRKCA, PLA2G4B, NPFFR1, ADRA2B, F2R, RYR2, GRPR, CD38, PSMD2, HCAR3, KNG1, RAF1, KCNJ3, DLG2, CREBBP, STAT5B, EPN2, CALML4, GRM1, F2RL1, HRH3, GRM2, P2RY10, MYLK, MAPK11, PIK3CB, DLG3, XCL1, CXCL16, CRHR1, HRH1, PPP3R2, ZMYM2, ACTN4, NTSR1, PLCB1, CACNA1C, SH3GL2, ROCK2, LPAR4, PTGES, CYSLTR1, HCRT, GALR2, FGA, HCRTR2, C3, BTRC, GNRHR, HTR5A, ADORA3, GNAS, HCRTR1, NTSR2, KISS1R, UBE2D1, FYN, MYOD1, CLTCL1, RIPK2, PDGFA, DNM2, GPR27, FNBP1, GNB1, CRK, AVPR2, ARPC5, GPR150, HDAC4, GNAO1, FGF16, REPS2, MC1R, MAP3K14, TAB2, SHANK3, CASP3, YWHAG, NLGN2, PSRC1, NPR1, TACR1, LDLR, ADCY8, DLGAP1, PTGER3, SLC18A3, MAPK7, GNA11, TRPM2, HSP90AA1, TAS2R16, PROK2, PRKAA1, CUX1, RYR1, MMP2, ITPR1, IGF2R, PLA2G4F, IKBKG, HCAR2, VIP, ANXA1, CNTRL, SSTR5, GAK, NLGN4Y, PXN, PPP1R12B, HTR1E, RAMP2
